Paper: PMC11637353
Source: Rummagene, which extracts columns of genes from supplementary tables. Genes are given as human symbols even where the study used another organism, and not in the table's order.

Column: pone.0312180.s002.docx-0-Gene; pone.0312180.s003.docx-0-; pone.0312180.s004.docx-0-Unnamed_0
Genes (7): BMP2, CUBN, FADS2, GDF15, TF, TFR2, TMPRSS6
